Paper: PMC5571984
Source: Rummagene, which extracts columns of genes from supplementary tables. Genes are given as human symbols even where the study used another organism, and not in the table's order.

Column: pone.0183933.s003.xlsx-Sheet2-A
Caption: study ([30], Table 1). The mRNAs associated with selected 427 mRNA probes are in **S1 Table**  List of genes.Full lists of genes selected by various methods.(XLSX)  Click here for additional data file
Genes (366): CENPA, CCL18, CD8A, FDCSP, ADAMDEC1, S100A9, S100A7, GABRP, CRYAB, NFIC, PTPRCAP, EVL, PAPSS2, DUSP4, CD79A, DSC3, NKG7, PSMB9, SCGB2A2, COL11A1, GBP1, CLIC6, BDP1, CA2, OAS2, GSTM3, UGCG, COL10A1, OASL, CHKB, ANGPTL4, ASPN, CXCL13, CEACAM6, MMP10, ADRA1A, CLEC3A, ZNF83, BPIFB1, PKIB, CXCL14, ATP6V1B1, FCGBP, COL1A1, GSTM1, AKR1B10, TNFRSF17, HSD11B1, ACOX2, CLSTN2, H4C14, LCP2, STARD3, CD69, CCL19, LEP, GZMB, RASGRP1, INPP4B, AIM2, SLC40A1, DKK1, SLPI, PCOLCE2, ERBB2, BMPR1B, PPP1R1B, ANXA9, XBP1, CD3E, IFI27, SYT13, XCL2, DDX6, NHERF1, CXCL10, GABBR1, IFI44L, DCD, OCLN, KRT23, GPR31, STAG1, TAP1, IFIT2, ARPC4, LYZ, KLK11, AFF1, HNRNPDL, TRIM2, GZMA, SCNN1A, C7, NOLC1, KLF5, STC2, STAT1, CPB1, DACH2, PHGDH, UBE2L6, SLC44A4, RRM2, TFF1, LTB, RHOB, NCF1, KRT17, EBI3, NDRG1, THBS4, TFAP2B, S100A8, SERPINB5, C4A, ORM2, OLFM3, RACGAP1, IGLL1, PLAC8, IGSF6, GNLY, FGD3, CTLA4, FGG, TMPRSS4, ROPN1, TRPM7, APOD, CFD, MAPT, LTF, CXCL9, AGR2, SERPINA1, S100P, PTPRC, H1-1, CD4, H2AC20, KRT6B, GOLGA4, PCSK1, SPP1, DEFB1, ESR1, LPL, SLA2, SCGB2A1, PSMD3, EPSTI1, LBP, BIRC5, IFI6, KIF20B, IL2RG, SLC16A6, NQO1, NAT1, FGB, FOLR1, MYBPC1, FOXC1, DACH1, CGA, IRF4, AGTR1, SKIL, PTTG1, TOX3, PLAAT4, PRSS3, ARTN, GIMAP5, GRIA2, AKR7A3, FASLG, CD74, KLK5, LCN2, KRT5, SPANXD, CXCL8, PPP1R14C, FNBP4, ADH1B, TTC39A, ITM2A, H1-3, GFRA1, CSN3, TRIM29, ORM1, KLK4, CDC20, TTYH1, SERPINA3, AR, ITGB6, SLC22A2, BTG2, PKM, ACYP1, COL1A2, NOVA1, RBP4, GRM2, CD38, CREBBP, ITPR2, CD48, RGS1, MMP1, SCGB3A1, MET, SH3BGRL, ISG15, TFEC, CD7, CSE1L, CRIP1, PARD6B, IFIT1, SLC4A11, PDZK1, AFF2, CLCA2, SMR3B, COL2A1, PCDHGA10, TLX3, JCHAIN, GABRE, TFF3, CLK1, DAPP1, SLC38A1, GRB7, GALNT7, GSTA2, NFIX, EEF1A2, CNN1, DNALI1, TJP3, PTHLH, KLRC4, LACRT, GJB2, BBOX1, AKR1C2, CEACAM5, CHI3L2, CXCL11, SLAMF1, CD247, CCR2, SPARCL1, UBD, TPSB2, AZGP1, GATA3, NPY1R, AMY2B, FYB1, AREG, MS4A1, KLRC2, EVI2A, CPE, TNXB, RARRES1, MAGED2, UGT2B7, SEMA3C, TTK, GJA1, CD36, PLEK, CD2, IGFBP5, RDH10, MSMB, GZMK, FABP7, SDC1, EVI2B, ABCC11, BIRC3, CTSS, FBP1, PUM2, AMY1A, FABP4, SFRP1, PGR, POU2AF1, HLA-DQA1, S100A2, IDO1, CD3D, RDH5, MPP3, SF3B1, PCM1, IL7R, CD52, FLT3LG, IGFBP4, LGALS2, COL12A1, ACTG2, PSCA, PIP, ASS1, PLA2G2D, BST2, PRKCB, PRSS2, CSAD, MMP23B, GP2, FKBP8, S100B, CA12, CP, CFB, SCGB1D2, ZNF354B, BCL2, NKTR, HLA-DQA2, IKZF3, PDE9A, CCND1, GSTA5, CSN2, MX1, ZAP70, DNMT1, MC1R, IL6ST, MMP7, TNNT1, NRIP3, AMT, ZBTB16, TPR, ANLN, TNFSF13B, CDSN, UCHL1, ANXA8, CCL5, TF, ELF5, CRABP1, UGDH, FASN, STARD4, KRT18, IL2RB, IFIT3, CHGA, TLN1

Column: pone.0183933.s003.xlsx-Sheet2-B
Genes (315): TFAP2B, UBE2L6, SLC22A2, SKIL, TTYH1, NAT1, CD8A, TFEC, EPSTI1, GFRA1, GZMK, BCL2, NCF1, SLC4A11, SLPI, PLEK, ATG4C, AFF1, CXCL8, BIRC3, ACOX2, IDO1, SCGB2A2, CTLA4, PCDHGA2, CD2, NRIP3, S100A9, SRGN, TPR, FOXC1, CD7, ACTG2, COL1A1, PLA2G2D, RRM2, LGALS2, GABRP, IL2RB, TRIM2, IFIT3, H1-1, TLX3, TRPM7, GATA3, CA12, FLT3LG, PCOLCE2, PKM, TFF1, SLC40A1, ARTN, PDE9A, CLEC3A, ANLN, STAG1, PSMD3, SLA2, SPARCL1, CXCL14, COL2A1, COL11A1, DEFB1, PSCA, DCD, ZAP70, UGDH, SEMA3C, GSTA3, FASLG, IGFBP5, DNALI1, KLF5, PTHLH, TTK, CLIC6, NOVA1, RACGAP1, ITGB6, CPE, KRT18, XBP1, MPP3, CXCL9, SH3BGRL, STARD4, AFF2, GBP1, NHERF1, BTG2, ZBTB16, CCR2, PARD6B, CRABP1, GSTM1, IGSF6, SCNN1A, NKTR, PKIB, UCHL1, RASGRP1, IL2RG, CSAD, S100P, BMPR1B, INPP4B, GZMB, S100A8, TMPRSS4, GPR31, PLAC8, PDZK1, OLFM3, STC2, PPP1R1B, LACRT, RGS1, XCL2, SF3B1, PHGDH, EEF1A2, ITPR2, FASN, NPY1R, ANXA9, IL6ST, AGTR1, FBP1, LEP, FYB1, MET, STARD3, DNMT1, BPIFB1, AREG, CD4, COL1A2, AZGP1, IFI6, CXCL13, POU2AF1, ROPN1B, FABP4, CPB1, GJB2, H1-3, CD38, STAT1, SLAMF1, SCGB1D2, CRYAB, KRT23, TFF3, IRF4, TOX3, CEACAM6, PRSS3, GZMA, CGA, ADRA1A, JCHAIN, IFI27, ASPN, MMP7, ASS1, GRM2, FGG, SCGB2A1, IFI44L, DUSP4, HSD11B1, PRKCB, MT1G, CD79A, NKG7, MS4A1, DKK1, CD48, CTSS, MMP3, RDH10, CREBBP, CD36, CNN1, GRB7, CP, GABRE, FKBP8, GOLGA4, NFIC, SLC38A1, ABCC11, ITM2A, BDP1, PTPRC, DSC3, IKZF3, HNRNPDL, CDC20, AKR1C2, PLAAT4, OAS2, CSN2, AMT, LPL, S100B, IL7R, IFIT2, CHI3L2, CD52, CLSTN2, CENPA, MX1, LTF, PIP, CCND1, GNLY, ADAMDEC1, CHGA, LCP2, ESR1, PTTG1, FNBP4, SCGB3A1, EVI2A, ATP6V1B1, BIRC5, CXCL11, CLCA2, UGT2B7, SERPINA4, RARRES1, MAGED2, AR, TNNT1, CD69, IGLL1, RHOB, RDH5, BST2, CSN3, BRPF1, SDC1, ELF5, CSE1L, CD3D, THBS4, EBI3, NDRG1, AIM2, GALNT7, KLK5, OASL, TAP1, DDX6, NFIX, GRIA2, PGR, SYT13, GSTM3, TLN1, PCM1, CEACAM5, NOLC1, KIF20B, DAPP1, ZNF354B, PUM2, TRIM29, CLK1, TNFRSF17, TNFSF13B, AKR7A3, C7, ANGPTL4, LCN2, KLK4, BBOX1, SPP1, SFRP1, FDCSP, FGD3, GP2, ACYP1, KLK11, FABP7, SLC16A6, TTC39A, SMR3B, RBP4, TJP3, ERBB2, LBP, FOLR1, AGR2, MMP10, IGFBP4, UGCG, LYZ, CXCL10, CD74, CCL19, GJA1, PCSK1, DACH2, KRT4, CA2, S100A7, COL12A1, TPSAB1, AMY1B, TF, FGB, COL10A1, CHKB

Column: pone.0183933.s003.xlsx-Sheet2-C
Genes (344): H1-1, SMR3B, LGALS2, DSC2, CDO1, PHLDA2, COL11A1, MMP1, GABRP, CDH11, MAGEA2, COL17A1, RDH5, MATN2, COL10A1, BIRC5, IGSF6, APOD, ANXA9, DEFB1, NFIC, SCGB3A1, MYL9, SERPINB5, CXCL12, SCGB2A1, DCN, H1-3, F2RL2, VIT, COL1A2, UGT2B7, DUSP4, MAGED2, ORM2, GSTM5, TRIM2, DSC3, IL6ST, VLDLR, S100A2, CLCA2, KRT5, CXCL10, CEACAM6, GSTA5, LCN2, CA4, S100B, S100A9, AMY1A, TNNT1, TNFRSF11B, TPR, FABP4, AREG, GHR, FGD3, MYBPC1, SOD2, SPANXD, FHL1, IFI27, GEM, SERPINA3, CSAD, AKR7A3, HBA2, PLS3, SERPINA1, KLK7, IFI6, NDRG2, H2AC20, ECM2, SLC44A4, CXCL8, KRT6B, ZNF354B, MMP9, CPE, FNBP4, GSTM1, NAT1, AFF1, ID4, FCGBP, S100A8, SPARCL1, ERO1A, PARD6B, BMP7, IFIT2, CCL18, RGS1, CFD, C4A, KIF20A, FGB, RARRES1, TPX2, PPP1R14A, LYVE1, KLK5, VGF, AR, PRSS3, KLF5, LTF, SF3B1, AQP7, LPL, FBLN1, COL3A1, UCHL1, SLC40A1, SEMA3B, GRM2, UBD, CD36, DNMT1, H4C14, STC2, SPRR1B, SCGB1D2, CHGA, ARPC4, RDH10, ANGPTL4, ASS1, AKR1B10, ITGB6, LACRT, MMP10, SRPX, CP, BDP1, FDCSP, CA2, PTHLH, MX1, IL7R, TRPM7, ZBTB16, ACTG2, CNN1, CDSN, CHKB, PCM1, CALD1, SEMA3C, PROM1, NHERF1, MYLK, CAV2, TTYH1, ACYP1, PPP1R14C, NOVA1, GRIA2, TOX3, AGR2, ADM, EIF5A, UGCG, SNAI2, MET, TNXB, CALML3, ATP6V1B1, MC1R, PTN, ELF5, AKR1C2, TCN1, NFIX, CXCL9, GBP1, SCGB2A2, ACTA2, SLPI, RBP4, SDC1, ANXA8, ORM1, GFRA1, IGFBP5, MMP12, KRT23, SLC7A5, CSE1L, MMP2, ROPN1, PSCA, ARTN, COL5A2, DCD, GP2, RRM2, TAP2, CLIC6, HBD, GATA3, PRELP, PTTG1, SPP1, THBS4, KLK11, CXCL14, ADAMDEC1, RHOB, TTK, NKTR, TFF1, PLAAT3, NTN4, CLK1, DCX, EEF2, SCNN1A, CLEC3A, NPY1R, BPIFB1, S100P, OLFM3, ASPN, FOXC1, TRIM29, PGR, GOLGA4, TAGLN, HBB, ERBB2, KRT17, GNLY, TFAP2B, GJB2, STAG1, CA12, PCOLCE2, CRIP1, ESR1, IGFBP4, AQP1, TUBA4A, TREM1, COL8A1, CCNA2, FAP, KIF13B, XBP1, HNRNPDL, KLK4, TLN1, GABBR1, TJP3, PDZK1, LUM, PIP, BCL2, CLU, MACF1, CD74, COL1A1, MME, COCH, ITPR2, SNX10, FABP7, GALNT7, LEP, ACOX2, SFRP1, THRSP, KRT18, ADH1B, TPSB2, DDX6, CHST8, CPB1, PHGDH, CLSTN2, SYT13, GSTA2, NRIP3, FASN, KCNK5, SLC12A2, GRB7, LOXL2, CSN2, PRSS2, TPM2, PPP1R1B, AKAP9, CCNB1, PLAAT4, CCND1, DNALI1, GCN1, IGFBP6, CSN3, CENPA, ABCC11, CDC20, COL2A1, CDKN2A, NDRG1, KLRC2, GSTM3, CCN2, AIM2, NUF2, PDE9A, CRYAB, MSMB, ALOX15B, CREBBP, EEF1A2, CFB, ISG15, BMPR1B, ITGA6, MBNL1, TFF3, PFKP, SFRP2, CGA, DACH1, NQO1, PRLR, AGTR1, VCAN, CRABP1, CEACAM5, UGT2B28, DKK1, MS4A1, CHI3L2, LBP, KLRC4, MMP7, FGFR2, S100A7

Column: pone.0183933.s003.xlsx-Sheet2-D
Genes (295): GSTM3, PHLDA2, TPX2, CDC20, SF3B1, LACRT, CEACAM6, LPL, KLF5, BRPF1, CHST8, SCGB3A1, BDP1, CNN1, EEF1A2, CRYAB, MET, FNBP4, AREG, GSTM5, CPE, RHOB, CSN3, GRM2, KLK4, SPRR1B, MMP3, TCN1, S100B, ESR1, UGT2B7, NFIC, COL2A1, PIP, CSN2, AKR1C2, NKTR, NDRG1, DSC2, CSE1L, RGS1, BIRC5, NDRG2, TFAP2B, FASN, MMP2, GJB2, OLFM3, NHERF1, CAV2, THRSP, SCNN1A, IFI27, FAP, MACF1, COL11A1, TNFRSF11B, STC2, ID4, ATP6V1B1, GATA3, CA2, DKK1, SCGB1D2, SLC7A5, RRM2, ZBTB16, CHKB, MS4A1, DCD, DNALI1, MMP9, EIF5A, ZNF354B, CCN2, CLCA2, KRT18, UGT2B28, GABRP, KLK5, S100P, FDCSP, SNX10, IL7R, NPY1R, CSAD, UGCG, ELF5, SPARCL1, MYLK, KIF20A, RBP4, SERPINA4, CXCL8, AMY1B, TFF3, RDH5, AIM2, CALML3, DCN, S100A8, FABP7, LTF, GRB7, ERBB2, DCX, HNRNPDL, CPB1, KRT23, CRABP1, FHL1, GP2, GRIA2, SRPX, ARTN, CDH11, ITGA6, NAT1, AGR2, SYT13, COCH, PGR, CLIC6, NOVA1, CHI3L2, CGA, DUSP4, THBS4, ASPN, SNAI2, CCNA2, SPP1, COL1A1, ITGB6, COL10A1, TRPM7, CDKN2A, BMPR1B, PTN, RDH10, GOLGA4, KLK11, COL8A1, GNLY, TNNT1, CP, MX1, MBNL1, CXCL14, DDX6, ITPR2, CENPA, PTTG1, PRSS3, STAG1, FBLN1, GSTM1, F2RL2, SLC40A1, CREBBP, BCL2, BPIFB1, AFF1, CD36, ACTA2, FABP4, GHR, TRIM2, NRIP3, TRIM29, COL17A1, CA12, MINDY4, TTK, SCGB2A2, MMP10, FGB, XBP1, CXCL12, ANGPTL4, TTYH1, PARD6B, LYVE1, LOXL2, KLK7, PSCA, AKR7A3, H1-3, IFIT2, PHGDH, LCN2, DNMT1, EEF2, S100A9, CXCL9, SDC1, BMP7, TLN1, ASS1, LEP, CCND1, CA4, CALD1, PPP1R1B, MT1G, GEM, MYL9, TREM1, VCAN, ABCC11, SLC12A2, RARRES1, TUBA1A, CDO1, SEMA3B, PDZK1, CLK1, IGFBP4, VGF, COL3A1, DSC3, TOX3, IGSF6, UCHL1, SLPI, PPP1R14A, AQP7, COL1A2, PRLR, GCN1, TJP3, IGFBP5, ACYP1, SFRP1, AKAP9, ACTG2, PFKP, LGALS2, H1-1, DEFB1, PCM1, GBP1, NFIX, CLEC3A, AGTR1, KRT4, S100A7, SCGB2A1, KCNK5, MMP7, PCOLCE2, VLDLR, MAGED2, CLSTN2, GALNT7, FOXC1, FGFR2, ECM2, TAGLN, LUM, ANXA9, TFF1, AR, CCNB1, MATN2, GFRA1, PLS3, NQO1, PDE9A, ACOX2, NTN4, IGFBP6, ADM, SEMA3C, CHGA, CD74, PROM1, ROPN1B, CLU, GSTA3, TPSAB1, TPR, SMR3B, CEACAM5, IFI6, ADAMDEC1, CXCL10, NUF2, LBP, FGD3, SFRP2, PLAAT4, IL6ST, PTHLH, PLAAT3

Column: pone.0183933.s003.xlsx-Sheet2-G
Genes (84): IFIT2, KCNJ15, ISG15, KCNJ2, HSPA6, IFIT1, GBP1, GZMH, TNFSF10, STX11, KLRC1, KLRF1, PLA2G7, TFEC, NCF1, KLRC2, SCO2, APOL6, GK, SECTM1, APOBEC3A_B, SIGLEC1, SAMD4A, ADGRG1, IFIT3, CXCL10, IFI35, IFI44, KLRC3, FFAR2, XAF1, HERC5, MX1, KMO, MARCO, OAS1, IL1RN, DYSF, SLC31A2, IL15, AQP9, P2RY13, FGL2, APOBEC3A, OAS3, IFI27, JAK2, CST7, SLAMF8, UBE2L6, AIM2, FCGR2A, MYOF, FPR2, TYMP, CYBB, LAP3, EPB41L3, STAT1, MAFB, ADM, IGSF6, ATF3, PLSCR1, HCAR3, IRF7, PTCH1, RSAD2, VAMP5, FPR1, ACSL1, TNFAIP6, SERPING1, FCGR1A, TLR7, RAB20, WARS1, C2, IDO1, IFI44L, NAMPT, SMCO4, CCR2, FYB1

Column: pone.0183933.s003.xlsx-Sheet2-I
Genes (334): SFTPB, PLCL2, PKD2L2, CEACAM5, UGT2B7, NIN, TTN, SPAG9, SYTL5, LRP8, SCGB2A2, LDHB, GSTM3, DGAT2, CPA3, COL12A1, CLIP1, GABRB1, KAT5, IL2RG, TLN1, MBNL1, EREG, DDX4, NR1H4, ASCL3, PSMD3, SPRR1B, ERBB2, RPL19, ABCC11, MMP1, DEFB104A, GK2, GJB1, CCN1, TH, DEFB127, FGB, HSPA8, GCM2, COL2A1, ECE1, ZEB1, CARD9, SH2D3C, TNFSF11, CHI3L2, RASSF7, CEACAM6, CA2, PABPC1L, ARTN, TNNC1, AMY2B, CYP1B1, PLEKHB1, AFM, CD69, FUT6, FMO3, C9, MYH6, CP, TSGA10, TPR, PDK4, TRIP13, ADAMTS1, STX3, UGT2B28, SYCP2, AREG, CASP14, S100A8, PPP1R1B, LZTS1, CXCL10, EPN3, C7, SPAG6, RANBP1, AKR7A3, ORM1, MAGEA2, CHRM4, SLC44A4, TMC1, SLC27A2, ZBTB7B, PTGS2, THBS4, GNLY, CRNN, AICDA, RPL23, IL18RAP, CXCL14, AZGP1, KREMEN2, B4GALT4, PABPC1, DNAJC6, DCLK1, B3GALT1, HSD17B2, MYBPC1, FBXW11, CLEC2B, GRIA2, EFNB2, MAGEA6, HPGD, KRTAP4-9, DCD, NFIB, TLR10, ARHGAP6, C14orf39, MAGEA12, SCGB3A1, NRGN, MSMB, PHB1, LTF, MBTD1, NCAM2, EEF1A2, PSCA, PSMD11, SERPINB2, FCGBP, SLC4A10, TFF3, BPIFA3, MGP, PTHLH, PSG9, GPR83, KLF6, MME, KLHL1, RAB27B, GCNT2, EGLN1, CR2, CD44, PDE7A, CXCL2, CSRNP1, EHD2, AGPS, SMR3B, AKR1B10, RNASE3, LAPTM4B, NKX2-1, BFSP1, ESR1, GSTM1, OLFM3, SMARCB1, TMPRSS3, TPSB2, XAGE2, RAPSN, SCML1, KRT32, HLA-DQA1, CAPN3, FXYD1, GPR143, MED1, IFNAR1, SLC38A4, DIAPH3, BMP7, BPIFB1, MS4A1, BTG2, MBD3L2, LRP1B, SCGB1D2, IFIT1, IL13RA2, FOS, ABCG5, COPS3, PTGES, CD4, KLK4, TSC22D3, ALOX15B, AKR1C3, CHST5, KRT23, FABP6, GPR18, H2BC5, CBX6, CA12, GOLGA4, SCN2A, KRT17, SNX5, S100A7, CELF4, GAL, SLC17A2, FABP4, TBX5, CTTNBP2, GRM2, XDH, LCT, BDP1, LCN2, AKR1C2, GDF9, UPB1, RDH10, CDSN, DKK1, SYNJ1, CHMP1B, INHBB, PLXNA3, MPPED2, CAMK2A, SYT13, PIP, C4A, RTN4, ATP6V1B1, HGD, H1-3, DACH2, ITGB6, DKK3, DHRS2, CRYGD, LSM14B, PLCZ1, KITLG, GCN1, GABRA4, HOXB13, LETM1, P2RX6, MAP1LC3A, GP2, ATP5PF, MRPL39, FABP7, ACTG2, CES1, CLEC3A, PRSS3, TCF15, GSTA5, PPP4R1, ATP4A, MACF1, NOS1, TEK, GADD45G, TNC, PCDHA4, NPY1R, MADD, NME1, ALB, PAX7, NME2, ASPN, ATP1B4, KRT6B, MEFV, CCL18, SAA2, RAB6B, NRP1, IFNA7, DEFB1, GABRE, AK3, MMP3, EDDM3B, WAS, HBA2, RARA, C1QTNF2, MCL1, PIGS, ETNPPL, MAT2A, NAT1, TFF1, CCL28, SCGB2A1, RIOK3, APOD, UBD, RERG, LASP1, TBC1D25, MRPL30, LILRB5, CXCL8, EGR4, PCDHB5, PCDHA1, DNAH17, TRPS1, PLA2G4A, SLC9A1, AFF2, BCHE, TOB1, ICOS, ORM2, AHSA1, TFAP2B, SRD5A2, ZNF226, NXT2, ANKRD7, NKX2-4, DMRTB1, NXPH2, CLCA2, HMGA2, SPO11, PEG10

Column: pone.0183933.s003.xlsx-Sheet2-J
Genes (291): GRM2, TPR, MED1, RASSF7, H1-3, PAX7, TBC1D25, EPN3, AHSA1, CEACAM6, GOLGA4, GAL, KLHL1, GNLY, RTN4, CA12, CAMK2A, FGB, B3GALT1, TBX5, MACF1, AFF2, LZTS1, PKD2L2, PDK4, PTGS2, PSMD11, CD44, CLEC3A, CR2, RIOK3, ESR1, MPPED2, BFSP1, PPP1R1B, ABCC11, GCN1, SCGB2A1, TMPRSS3, NXT2, CLCA2, NOS1, ZBTB7B, AKR1C2, CXCL10, SLC4A10, SMR3B, RPL23, MRPL39, C7, PLCL2, EGR4, GSTM3, SNX5, CP, KLF6, FABP7, PTHLH, COL2A1, SYTL5, SLC38A4, CHI3L2, GADD45G, STX3, BCHE, TFF3, UPB1, LRP8, SCGB3A1, TLN1, INHBB, LAPTM4B, ATP6V1B1, DKK3, RAB27B, CTTNBP2, DEFB127, PCDHA6, NKX2-4, MAGEA4, CLIP1, ANKRD7, NCAM2, ARHGAP6, PTGES, UGT2B7, DGAT2, RERG, TEK, KRT23, NR1H4, AREG, OLFM3, DHRS2, PLA2G4A, GABRB1, CEACAM5, CXCL8, TLR10, NFIB, CSRNP1, BPIFA3, CCN1, NIN, ATP4A, ALOX15B, S100A8, GDF9, RPL19, TNFSF11, MMP3, GABRA4, BMP7, CXCL14, SYNJ1, AKR7A3, ARTN, XDH, NXPH2, SPAG9, LILRB5, SPAG6, IL13RA2, DCD, TRIP13, TOB1, PLXNA3, ASPN, DEFB104A, GCM2, KLK4, CD69, SLC27A2, LCT, P2RX6, DIAPH3, SPO11, HPGD, MAT2A, LETM1, NAT1, NRP1, PCDHB5, TFAP2B, COL12A1, DEFB1, AZGP1, TFF1, H2BC5, RAPGEF1, GSTM1, PLCZ1, TPSAB1, IL2RG, ZEB1, DCLK1, IFNAR1, NRGN, EEF1A2, CYP1B1, DKK1, CCL28, IL18RAP, GPR83, ATP5PF, PSCA, ACTG2, BPIFB1, GCNT2, KREMEN2, RDH10, RAPSN, NPY1R, ERBB2, AFM, MGP, SMARCB1, NKX2-1, TH, RAB6B, C14orf39, UGT2B28, ICOS, SCGB1D2, FBXW11, CD4, MBTD1, DACH2, SCML1, HGD, BTG2, ITGB6, ABCG5, NME1-NME2, TCF15, GABRE, PSMD3, SLC9A1, SH2D3C, SCGB2A2, RNASE3, CPA3, PHB1, MADD, C1QTNF2, B4GALT4, RANBP1, TSGA10, ATP1B4, PABPC1, AGPS, LRP1B, LTF, COPS3, DDX4, TMC1, ADAMTS1, WAS, FOS, TNC, SPRR1B, SAA2, KRT32, HOXB13, SLC17A2, ECE1, MCL1, ETNPPL, TTN, THBS4, DMRTB1, LASP1, GJB1, S100A7, EGLN1, EFNB2, FABP6, EDDM3B, C9, FMO3, TRPS1, CA2, FABP4, LDHB, CELF4, CRYGD, CRNN, CASP14, BDP1, SFTPB, HSD17B2, PIGS, CHST5, AICDA, DNAJC6, PPP4R1, GPR18, HMGA2, KITLG, RASSF8, MS4A1, EHD2, GPR143, CLEC2B, TNNC1, GRIA2, PIP, HSPA8, PLEKHB1, CAPN3, MAP1LC3A, FUT6, LCN2, MBNL1, EREG, TSC22D3, PRSS3, ZNF226, KAT5, LIPT1, XAGE2, MEFV, PABPC1L, GSTA3, ALB, SERPINB8, CXCL2, SCN2A, SYT13, RARA, GP2
